Paper: PMC12677085
Source: Rummagene, which extracts columns of genes from supplementary tables. Genes are given as human symbols even where the study used another organism, and not in the table's order.

Column: mmc1.xlsx-Physical_Activity_726_proteins-Protein; mmc1.xlsx-Ethnicity_726_proteins-Protein; mmc1.xlsx-PA_x_Ethnicity_726_proteins-Protein
Genes (720): ACAN, ACE2, ACOX1, ACP5, ACTA2, ACTN4, ACY1, ADA, ADA2, ADAM15, ADAM23, ADAMTS13, ADAMTS16, ADGRE2, ADGRE5, ADGRG2, ADH4, AGER, AGRN, AGRP, AGXT, AHCY, AK1, AKR1C4, ALCAM, ALDH3A1, AMBN, AMN, AMY2A, AMY2B, ANG, ANGPT1, ANGPTL1, ANGPTL2, ANGPTL3, ANGPTL4, ANPEP, ANXA11, ANXA4, AOC1, AOC3, APLP1, APOM, ARHGEF12, ARNT, ART3, ARTN, ATP5IF1, AXIN1, AXL, AZU1, B4GALT1, BACH1, BAG6, BANK1, BCR, BLMH, BOC, BPIFB1, BSG, BTN2A1, BTN3A2, C1QA, C1QTNF1, C2, CA1, CA13, CA3, CA4, CA5A, CANT1, CASP2, CASP3, CBLIF, CCDC80, CCL11, CCL13, CCL14, CCL15, CCL16, CCL17, CCL18, CCL20, CCL21, CCL22, CCL23, CCL24, CCL25, CCL26, CCL27, CCL28, CCL3, CCL4, CCL5, CCL7, CCN2, CCN3, CD14, CD160, CD163, CD200, CD200R1, CD209, CD22, CD244, CD276, CD2AP, CD4, CD40, CD40LG, CD46, CD48, CD55, CD58, CD59, CD6, CD69, CD70, CD79B, CD83, CD84, CD93, CDH1, CDH17, CDH2, CDH5, CDH6, CDHR5, CDON, CDSN, CEACAM21, CEACAM8, CEBPB, CELA3A, CEP164, CEP43, CES1, CGREF1, CHEK2, CHI3L1, CHIT1, CHL1, CHRDL1, CHRDL2, CKAP4, CLC, CLEC1A, CLEC4A, CLEC4C, CLEC4D, CLEC4G, CLEC5A, CLEC7A, CLIP2, CLSTN2, CLTA, CLUL1, CNDP1, CNPY2, CNST, CNTN1, CNTNAP2, COL18A1, COL1A1, COL4A1, COL6A3, COL9A1, COLEC12, COMP, COMT, CORO1A, CPA1, CPB1, CR2, CRELD2, CRHBP, CRHR1, CRIM1, CRKL, CRLF1, CRTAC1, CRX, CSF1, CSF3, CST3, CST6, CST7, CSTB, CTF1, CTRC, CTSB, CTSC, CTSD, CTSH, CTSL, CTSO, CTSZ, CXADR, CXCL1, CXCL10, CXCL12, CXCL14, CXCL16, CXCL17, CXCL3, CXCL5, CXCL6, CXCL8, CXCL9, DAG1, DAPP1, DBNL, DCN, DCTPP1, DDC, DECR1, DFFA, DGKZ, DIABLO, DKK3, DLK1, DNAJA2, DNAJB8, DNER, DNPH1, DOK2, DPP10, DPP4, DPP7, DPT, DUOX2, EDAR, EDIL3, EFEMP1, EGF, EGFR, EGLN1, EIF4EBP1, EIF4G1, EIF5A, ENAH, ENG, ENPP2, ENPP5, ENPP7, ENTPD5, ENTPD6, EPCAM, EPHA1, EPHB4, EPO, ERBB3, ESAM, ESM1, F2R, F7, F9, FABP1, FABP2, FABP4, FABP6, FABP9, FADD, FAM3C, FAP, FAS, FASLG, FBP1, FCAR, FCGR2A, FCGR3B, FCN2, FCRL1, FCRL2, FCRL3, FCRL6, FETUB, FGF19, FGF2, FGF5, FIS1, FKBP1B, FLT3LG, FOXO1, FST, FSTL3, FUCA1, FXYD5, GAL, GALNT3, GAS6, GBP2, GDF15, GDF2, GGH, GH1, GHRL, GLO1, GLOD4, GLRX, GMPR, GOPC, GP1BA, GP2, GPNMB, GPR37, GRAP2, GRK5, GSTA1, GUSB, GYS1, GZMA, GZMH, HCLS1, HEBP1, HEXIM1, HGF, HK2, HMOX1, HNRNPK, HPCAL1, HSD11B1, HSPA1A, HSPB1, HSPG2, HYAL1, HYOU1, ICA1, ICAM1, ICAM2, ICAM3, ICAM4, ICAM5, IDS, IFNG, IFNGR1, IFNLR1, IGFBP1, IGFBP2, IGFBP3, IGFBP6, IGFBP7, IGFBPL1, IGSF8, IKBKG, IL10, IL10RA, IL10RB, IL11, IL12B, IL12RB1, IL13, IL15, IL15RA, IL16, IL17A, IL17C, IL17D, IL17F, IL17RB, IL18, IL18BP, IL18R1, IL19, IL1A, IL1B, IL1R2, IL1RN, IL2, IL20, IL20RA, IL22RA1, IL24, IL2RA, IL2RB, IL32, IL33, IL33R, IL36R, IL3RA, IL4, IL4R, IL5, IL5RA, IL6, IL6R, IL6ST, IL7, IRAG2, IRAK1, IRAK4, ISM1, ITGA11, ITGA6, ITGB1, ITGB1BP2, ITGB2, ITGB6, ITIH3, ITM2A, JCHAIN, JUN, KIT, KITLG, KLRB1, KLRD1, KRT19, KYAT1, KYNU, LACTB2, LAIR1, LAMA4, LAMP3, LAP3, LAT, LBP, LCN2, LDLR, LEP, LEPR, LGALS1, LGALS3, LGALS4, LGALS9, LGMN, LHPP, LIFR, LILRA5, LILRB1, LILRB2, LILRB4, LILRB5, LPL, LRP11, LRRN1, LSP1, LTBP2, LTBR, LTO1, LY6D, LY75, LY9, MANF, MAP2K6, MAPK9, MARCO, MATN2, MB, MCAM, MCFD2, MEGF10, MEGF9, MEP1B, MEPE, MERTK, MET, METAP1D, MFAP3, MFAP5, MGMT, MILR1, MLN, MMP1, MMP10, MMP7, MNDA, MPHOSPH8, MPIG6B, MSMB, MSTN, MTPN, MVK, MYO9B, MZB1, NADK, NBN, NCAM1, NCF2, NCK2, NCLN, NCR1, NECTIN2, NELL2, NFASC, NFATC1, NFATC3, NID1, NME3, NOTCH1, NOTCH3, NPDC1, NPPB, NPPC, NPTXR, NRCAM, NRP1, NRTN, NT5C3A, NTF3, NTRK2, NUB1, NUDC, OLR1, OMD, OSCAR, OSM, OSMR, PADI2, PAG1, PAM, PAPPA, PARP1, PCDH1, PCDH17, PCOLCE, PCSK9, PDCD6, PDGFA, PDGFB, PDGFRA, PDGFRB, PDLIM7, PEAR1, PGF, PI3, PIK3AP1, PILRB, PKLR, PLA2G1B, PLA2G2A, PLA2G4A, PLAT, PLAUR, PLIN3, PLPBP, PLTP, PLXNA4, PLXNB2, PLXNB3, PM20D1, PNLIPRP2, PNPT1, PON2, PON3, PPIB, PPP1R2, PPP1R9B, PRCP, PRDX3, PRDX5, PREB, PRELP, PRKAB1, PRKAR1A, PRKCQ, PROC, PROK1, PRSS2, PRSS27, PRSS8, PRTN3, PSIP1, PSMG3, PSPN, PTGDS, PTH1R, PTN, PTPN6, PTPRF, PTPRM, PTPRS, PTX3, QDPR, QPCT, RAB37, RAB6A, RABGAP1L, RARRES2, RCOR1, REG1A, REG1B, REG3A, REG4, REN, RETN, RGS8, RNASE3, RNASET2, ROBO1, ROR1, S100A11, S100P, SAMD9L, SCARF1, SCG3, SCGB1A1, SCGB3A2, SCGN, SCRN1, SDC1, SDC4, SELE, SELP, SELPLG, SEMA3F, SEMA7A, SERPINA11, SERPINA12, SERPINB5, SERPINB8, SERPINE1, SFTPD, SH2D1A, SHMT1, SIGLEC1, SIGLEC10, SIGLEC7, SIRPA, SIRPB1, SIT1, SKAP2, SLAMF1, SLAMF7, SLC39A5, SLITRK6, SMOC2, SMPDL3A, SNAP23, SNX9, SOD1, SORT1, SOST, SPARCL1, SPINK4, SPINT2, SPON1, SPON2, SPP1, SPRY2, SRPK2, SSC4D, SSC5D, ST6GAL1, STK11, STK4, STX8, SULT2A1, SUSD1, TANK, TBC1D5, TCL1B, TCN2, TFF2, TFF3, TFPI, TFRC, TGFA, TGFB1, TGFBI, TGFBR3, TGM2, THBD, THBS4, THOP1, THPO, TIA1, TIE1, TIMD4, TIMP1, TIMP3, TINAGL1, TLR3, TNC, TNF, TNFAIP8, TNFRSF10C, TNFRSF11A, TNFRSF11B, TNFRSF13B, TNFRSF13C, TNFRSF14, TNFRSF4, TNFSF10, TNFSF11, TNFSF12, TNFSF13, TNFSF13B, TNNI3, TP53INP1, TPP1, TPSAB1, TPT1, TRAF2, TREM2, TRIM21, TRIM5, TSHB, TSLP, TSPAN1, TYMP, TYRO3, UMOD, USP8, VAMP5, VASH1, VASN, VCAM1, VEGFA, VEGFD, VIM, VSIR, VSTM2L, VWF, WAS, WASF1, WFIKKN2, WNT9A, XG, YTHDF3, ZBTB17

Column: mmc1.xlsx-Ethnicity_Taken_Forward-Protein; mmc2.xlsx-Ethnicity-Protein; mmc2.xlsx-Ethnicity_x_time-Protein; mmc2.xlsx-Ethnicity_BMI_adj-Protein; mmc2.xlsx-Ethnicity_x_time_BMI_adj-Protein
Genes (373): ACOX1, ACP5, ACY1, ADA, ADA2, ADAM15, ADAM23, ADAMTS13, ADGRE2, ADGRE5, ADGRG2, ADH4, AGRN, AGXT, AHCY, AK1, AMY2A, AMY2B, ANGPT1, ANGPTL1, ANGPTL2, ANXA4, APOM, ARHGEF12, ARNT, ATP5IF1, AXIN1, AXL, BACH1, BAG6, BANK1, BCR, BOC, BTN2A1, C1QA, CA1, CA13, CA5A, CASP2, CASP3, CCL11, CCL13, CCL14, CCL15, CCL16, CCL17, CCL20, CCL22, CCL23, CCL24, CCL25, CCL26, CCL28, CCL7, CD163, CD200R1, CD209, CD2AP, CD4, CD40, CD40LG, CD48, CD59, CD6, CD69, CD79B, CD83, CD84, CD93, CDH1, CDH17, CDH2, CDH5, CDHR5, CDON, CDSN, CEACAM8, CEBPB, CELA3A, CES1, CHIT1, CLC, CLEC4A, CLEC4D, CLEC5A, CLEC7A, CLIP2, CLUL1, CNST, COL4A1, COL6A3, COL9A1, COLEC12, COMT, CORO1A, CRELD2, CRHBP, CRKL, CRTAC1, CSF1, CSF3, CST3, CST6, CST7, CSTB, CTRC, CTSB, CTSC, CTSZ, CXCL1, CXCL10, CXCL14, CXCL16, CXCL8, DAG1, DBNL, DECR1, DFFA, DIABLO, DKK3, DLK1, DNAJA2, DNER, DNPH1, DOK2, DPP10, DPP4, DPP7, EFEMP1, EGF, EGLN1, EIF4EBP1, EIF4G1, ENPP7, ENTPD5, ENTPD6, EPHA1, EPO, ESM1, F2R, FABP1, FABP2, FABP9, FADD, FAM3C, FAP, FASLG, FCAR, FCGR2A, FCGR3B, FCN2, FCRL3, FCRL6, FETUB, FIS1, FOXO1, FUCA1, GDF15, GGH, GH1, GHRL, GLO1, GLOD4, GLRX, GMPR, GOPC, GP2, GPR37, GRAP2, GSTA1, GUSB, GYS1, GZMA, GZMH, HCLS1, HEXIM1, HGF, HMOX1, HNRNPK, HPCAL1, HSD11B1, HSPA1A, ICA1, ICAM1, IFNLR1, IGFBP1, IGFBP2, IGFBP3, IGFBP6, IGSF8, IKBKG, IL10RB, IL12RB1, IL15, IL16, IL17RB, IL18, IL18R1, IL32, IL33R, IL3RA, IL4R, IL5RA, IL6, IL6R, IRAG2, IRAK1, IRAK4, ISM1, ITGA11, ITGB1BP2, ITGB2, ITIH3, KRT19, KYAT1, KYNU, LACTB2, LAMA4, LAT, LBP, LCN2, LDLR, LEP, LEPR, LGALS1, LGALS3, LGALS4, LGALS9, LGMN, LILRB1, LRP11, LSP1, LTBP2, LY6D, LY75, MANF, MARCO, MCAM, MEP1B, MET, METAP1D, MFAP5, MGMT, MILR1, MMP1, MMP7, MPHOSPH8, MSMB, MVK, MYO9B, MZB1, NADK, NBN, NCF2, NCK2, NCR1, NECTIN2, NELL2, NFASC, NFATC1, NFATC3, NOTCH1, NPPC, NPTXR, NRCAM, NRP1, NTRK2, NUB1, NUDC, PARP1, PCSK9, PDCD6, PDGFB, PDLIM7, PIK3AP1, PLA2G1B, PLA2G4A, PLAT, PLIN3, PLPBP, PLTP, PLXNB3, PNLIPRP2, PON3, PPIB, PPP1R2, PPP1R9B, PRDX3, PRKAB1, PRKAR1A, PRSS8, PRTN3, PSIP1, PSMG3, PSPN, PTGDS, PTPRF, PTPRM, PTPRS, PTX3, QDPR, QPCT, RABGAP1L, RARRES2, REG3A, RETN, RNASET2, ROBO1, SAMD9L, SCG3, SCGB3A2, SDC4, SELP, SERPINA11, SERPINA12, SFTPD, SH2D1A, SIGLEC1, SIGLEC7, SIRPA, SIT1, SKAP2, SLAMF7, SMOC2, SMPDL3A, SNAP23, SNX9, SOD1, SOST, SPARCL1, SPINK4, SPINT2, SPON2, SPRY2, SRPK2, SSC4D, SSC5D, ST6GAL1, STK11, TBC1D5, TCN2, TFRC, TGFA, TGFBR3, THOP1, TIA1, TIE1, TIMP3, TINAGL1, TLR3, TNC, TNFRSF11A, TNFRSF13B, TNFRSF14, TNFSF10, TNFSF11, TPP1, TRIM5, TYMP, UMOD, USP8, VASH1, VASN, VCAM1, VEGFA, VEGFD, VSIR, WASF1, WFIKKN2, WNT9A, XG, YTHDF3, ZBTB17

Column: mmc1.xlsx-Physical_Activity_Taken_Forward-Protein; mmc2.xlsx-Physical_Activity_x_time-Protein; mmc2.xlsx-Physical_activityxtime_BMI_adj-Protein
Genes (461): ACAN, ACE2, ACOX1, ACP5, ACY1, ADA2, ADAMTS16, ADGRG2, ADH4, AGRN, AGRP, AGXT, AHCY, AK1, AMN, AMY2A, AMY2B, ANG, ANGPTL2, ANGPTL4, ANXA4, APLP1, APOM, ARHGEF12, ART3, ATP5IF1, AXIN1, AZU1, B4GALT1, BACH1, BANK1, BCR, BOC, BSG, BTN2A1, BTN3A2, C1QTNF1, C2, CA1, CA4, CA5A, CANT1, CASP2, CCDC80, CCL13, CCL14, CCL15, CCL16, CCL17, CCL18, CCL20, CCL21, CCL22, CCL23, CCL27, CCL3, CCL4, CCL5, CCL7, CCN2, CCN3, CD160, CD163, CD209, CD22, CD244, CD2AP, CD4, CD40, CD46, CD48, CD58, CD59, CD6, CD69, CD79B, CD83, CD93, CDH17, CDH2, CDH5, CDHR5, CEACAM21, CEACAM8, CEBPB, CEP43, CES1, CGREF1, CHI3L1, CHRDL1, CKAP4, CLEC1A, CLEC4A, CLEC4D, CLEC4G, CLEC7A, CLIP2, CLTA, CLUL1, CNST, CNTN1, CNTNAP2, COL18A1, COL1A1, COL4A1, COL6A3, COLEC12, COMP, COMT, CORO1A, CPA1, CPB1, CR2, CRELD2, CRHBP, CRKL, CRTAC1, CSF1, CSF3, CST3, CST6, CST7, CSTB, CTF1, CTSB, CTSD, CTSH, CTSL, CTSO, CTSZ, CXADR, CXCL1, CXCL10, CXCL14, CXCL16, CXCL17, CXCL6, CXCL9, DAG1, DBNL, DCN, DDC, DECR1, DFFA, DKK3, DNAJA2, DNER, DNPH1, DOK2, DPP4, DPP7, DPT, EFEMP1, EGFR, EGLN1, EIF4EBP1, EIF4G1, ENAH, ENG, ENPP5, ENPP7, EPHA1, ESM1, F2R, F7, F9, FABP1, FABP4, FADD, FAM3C, FAP, FAS, FASLG, FBP1, FCAR, FCGR3B, FCN2, FCRL1, FETUB, FLT3LG, FSTL3, GDF15, GGH, GH1, GHRL, GLO1, GLOD4, GLRX, GOPC, GP2, GPR37, GRAP2, GSTA1, GUSB, GYS1, GZMA, HCLS1, HEXIM1, HGF, HMOX1, HNRNPK, HPCAL1, HSD11B1, HSPB1, HSPG2, HYOU1, ICA1, ICAM1, IFNLR1, IGFBP1, IGFBP2, IGFBP6, IGFBP7, IGFBPL1, IGSF8, IKBKG, IL10RB, IL12B, IL12RB1, IL16, IL17RB, IL18, IL18BP, IL18R1, IL19, IL1B, IL1RN, IL2RA, IL32, IL36R, IL4R, IL6, IRAK1, IRAK4, ISM1, ITGA11, ITGB1, ITGB2, ITGB6, ITM2A, KIT, KITLG, KLRB1, KLRD1, KYAT1, KYNU, LACTB2, LAIR1, LAMP3, LAP3, LAT, LBP, LCN2, LDLR, LEP, LEPR, LGALS1, LGALS4, LGALS9, LGMN, LHPP, LIFR, LILRA5, LILRB1, LILRB2, LILRB4, LPL, LRP11, LRRN1, LSP1, LTBR, LY9, MANF, MARCO, MATN2, MB, MCAM, MCFD2, MEGF10, MEGF9, MERTK, MET, METAP1D, MFAP5, MMP7, MNDA, MPHOSPH8, MPIG6B, MSTN, MVK, MYO9B, MZB1, NADK, NBN, NCF2, NCR1, NECTIN2, NELL2, NFASC, NFATC1, NFATC3, NID1, NOTCH3, NPDC1, NPPB, NPPC, NRCAM, NTF3, NTRK2, NUB1, NUDC, OLR1, OMD, OSCAR, OSM, PAG1, PAPPA, PARP1, PCDH17, PCSK9, PDGFA, PDGFB, PDLIM7, PGF, PI3, PIK3AP1, PILRB, PLA2G1B, PLAT, PLAUR, PLIN3, PLPBP, PLTP, PLXNA4, PLXNB2, PLXNB3, PON2, PON3, PPIB, PPP1R2, PPP1R9B, PRCP, PRDX3, PREB, PRKAB1, PRKAR1A, PROC, PROK1, PRSS2, PRSS27, PRSS8, PRTN3, PSIP1, PSMG3, PSPN, PTGDS, PTN, PTPRF, PTPRS, QDPR, QPCT, RAB6A, RABGAP1L, RARRES2, RCOR1, REG3A, REN, RETN, RNASE3, RNASET2, S100A11, S100P, SAMD9L, SCARF1, SCGB1A1, SCGB3A2, SDC1, SELE, SELP, SEMA3F, SEMA7A, SERPINB8, SERPINE1, SFTPD, SH2D1A, SHMT1, SIGLEC1, SIGLEC10, SIGLEC7, SIRPB1, SIT1, SKAP2, SLAMF1, SLC39A5, SMPDL3A, SNAP23, SNX9, SOD1, SORT1, SOST, SPARCL1, SPINT2, SPON1, SPON2, SPRY2, SRPK2, SSC4D, SSC5D, ST6GAL1, STK11, STX8, SULT2A1, SUSD1, TANK, TBC1D5, TCN2, TFF3, TFPI, TGFA, TGFB1, TGFBI, TGFBR3, THOP1, TIA1, TIE1, TIMD4, TIMP1, TIMP3, TLR3, TNF, TNFRSF10C, TNFRSF11A, TNFRSF11B, TNFRSF13B, TNFRSF13C, TNFRSF14, TNFRSF4, TNFSF10, TNFSF11, TNFSF13, TNFSF13B, TNNI3, TPP1, TREM2, TRIM21, TYMP, TYRO3, UMOD, USP8, VAMP5, VASH1, VCAM1, VEGFA, VEGFD, VSIR, VSTM2L, WASF1, WFIKKN2, XG, YTHDF3, ZBTB17

Column: mmc3.xlsx-Cellular_Component-geneID
Genes (6): CD79B, FABP1, FABP2, GHRL, PRTN3, TFRC

Column: mmc3.xlsx-GO_Molecular_Function-geneID
Genes (9): AMY2A, CCL15, CCL28, FABP1, FCRL6, GHRL, PRTN3, TFRC, TNFRSF11A

Column: mmc3.xlsx-KEGG-geneID
Genes (7): CCL11, CCL28, CD79B, FABP1, GHRL, TFRC, TNFRSF11A

Column: mmc4.docx-0-Gene_Name
Genes (16): AMY2A, AMY2B, CCL11, CCL13, CCL15, CCL26, CCL28, CD79B, CXCL14, FABP1, FABP2, FCRL6, GHRL, PRTN3, TFRC, TNFRSF11A
